Source: Rummagene, which extracts columns of genes from supplementary tables. Genes are given as human symbols even where the study used another organism, and not in the table's order.

Genes (41): TRIML1, IYD, ADH7, CECR2, LTF, NXPH2, SP5, TNFRSF17, ABCA12, WFDC5, ASPG, GNRH2, MYO3A, BNIPL, LIMCH1, SORBS2, AMPD1, KRT6A, L1CAM, HSPB2, NPHP3, THNSL2, KLHL32, DGKA, FAM181B, ELFN2, FNDC7, PLD1, KCNJ16, HORMAD2, PTHLH, TRIM7, SGCG, CIB4, ZNF596, RTP1, CRB1, ST6GALNAC1, WFDC10B, TSNAXIP1, LRAT
Column: peerj-10-13057-s003.docx-0-Methylation_level
Caption: module genes with the 155 RNAs in Fig. 2, 41 common genes were identified (**Table S3**)  List of the 41 genes with differentially expression and methylation levels in three weighted correlation network analysis co-methylation modules  Click here for additional data file

Genes (16): RTP1, LTF, BNIPL, THNSL2, GNRH2, ST6GALNAC1, ADH7, SGCG, LIMCH1, DGKA, ABCA12, FAM181B, TRIM7, HORMAD2, WFDC10B, NPHP3
Column: peerj-10-13057-s002.docx-0-Table_S2_The_methylation_level_of_the_18_genes_in_the_GSE39279_dataset; peerj-10-13057-s005.docx-0-lncRNA
Caption: and hypermethylated in recurrent LUSC samples compared with non-recurrent LUSC samples (Tables S1 and **S2**)  The methylation level of the 18 genes in the GSE39279 dataset  Click here for additional data file

Genes (259): VWA2, SPATA1, SLC4A11, DPP4, SERPINB13, RNF175, SRPK3, DOK7, SEMA6C, GPR87, DUSP4, KRT16, UCN2, BSPRY, AIM2, DLX5, HOXD13, SRRM3, MAPK10, ZNF350, GJB1, HSD3B2, SLC25A34, SPRR4, GLB1L3, GPC5, CD300LG, KRT15, KRT82, VEPH1, POF1B, LRATD1, ZCCHC12, PNCK, TMEM40, NTRK2, SHOX2, GABBR1, TTLL10, GDPD2, LGI3, FAM153A, ELF5, SLC17A3, ERC2, SLC8A1, PAX3, RGMA, LTB4R2, TSNAXIP1, CSTA, TCF15, PMP2, RYR1, BNC1, ZNF556, DNASE2B, ALDH7A1, BMP7, RAD51AP2, C8orf48, RASSF9, HPX, TTLL3, EFHD1, TMEM117, GSTA1, ELMOD1, SLC5A7, TSHZ2, GJB2, SGK1, IRX6, WFDC5, FGFBP1, QPCT, PNMA2, KLHL13, OTX1, TECTA, KRT14, STOX2, KRT17, MYOZ1, NFE2, HLF, KRT31, ZNF578, IGSF11, NEIL1, CAMK2N1, GHR, BDH1, PPM1E, DENND2C, GHRHR, CPB2, KRT5, CYP2S1, IYD, PGLYRP3, AIRE, GARIN1B, ZNF750, CLCA2, IGSF3, EFS, FOXE1, PLEKHB1, GSTM2, NT5E, LPCAT1, EVPLL, ARHGAP24, SYNGR1, SDR9C7, VWCE, PTHLH, CALML3, ODAD2, CNTN1, B3GNT4, PTH2R, ADAMTS17, MSGN1, PLD1, XG, CPA2, BCL11A, IZUMO1, COL7A1, EPN3, GCLC, SPRR1B, LRRC39, TRDN, KRT33A, LAT, WNT7B, HTR1D, IL40, MMEL1, SLC15A1, COL4A6, CRYAB, DYNC2H1, ATP4B, FNDC7, PCSK9, TMT1A, SUSD4, KRT6C, NTS, IGDCC3, EML5, ARTN, WDR72, KLHL32, FOXA2, TRPV6, ANKS1B, MYH6, RASL10A, KRT6A, ADAD2, FXYD3, RAB40B, FCN2, BMP5, ITGB8, ST6GALNAC2, SNX32, SORBS2, KCNJ3, DSC3, CTNNAL1, SESN3, SYT14, FEZF1, DSG3, KRT6B, PLEKHG7, GOLGA8A, SLC22A9, NUP210L, GABRE, S100A5, SNX31, RERG, GJB5, GNB3, KRT32, GDA, EML6, GRK7, SACK1C, RAPGEFL1, TSPAN19, RTP3, IGFN1, ZNF711, DNAH11, TMPRSS4, TMPRSS11D, P2RX3, OTX2, CYB5R2, S1PR5, PARD3B, TRPV4, SLCO1A2, TNS4, TRIM29, ACP3, WNT5A, DUOX1, LCN6, TP63, SP5, POU5F1, MMP27, SERPINB11, VANGL2, SLC17A8, ABCA13, AMT, ZNF613, FGFR2, PKP1, NLRP11, DLX6, COXFA4L2, GJB6, DRC12, NIBAN3, USH1G, OVCH2, TMPRSS11A, RELL2, P2RY1, DLX1, KCNQ3, WNT2B, NEUROD2, ATP13A5, CCDC152, SOX21, SPRR2A, DCX, GPR39, KRT9, DAPL1, TMPRSS11F, DQX1, DCDC2, ELFN2, PITX1, GRID2IP, ROBO3
Column: peerj-10-13057-s005.docx-0-mRNA
Caption: in the methylation prognostic model were extracted (r > 0.4 or r < –0.4; **Table S5**)  The lncRNA-mRNA pairs for DIRC3 and RMST with confident correlations (Pearson correlation coefficient, r > 0.4 or < –0.4)  Click here for additional data file

Genes (145): H4C11, POU2AF1, TACSTD2, MMP27, WFDC5, SERPINA3, ERAS, HOXA13, CRB1, BCL11A, MYO3A, OR51E2, NUP210L, DNAH11, TRIML1, KRT33A, RTP3, ZNF878, H3C8, ELFN2, GNGT1, SGCZ, TRIM7, TULP1, PRND, H4C2, PLD1, HSPB2, CGB7, ACER1, KLHL32, ARL4D, NLRP11, ST6GALNAC1, LIPC, OR2B6, FNDC7, BCAN, LUC7L2, PLEKHB1, H3C2, KRT6A, WNT4, GHRHR, HORMAD2, DGKA, COL4A6, TNFRSF17, CPA2, PRICKLE4, EVPLL, RETN, AMPD1, HSD3B2, IGF2BP1, TCF15, FGFBP1, SORBS2, SLC2A14, B3GALT5, ELMOD1, NPHP3, ZNF596, CATSPER4, GHR, PLEKHG7, IZUMO1, LGSN, GLIS1, BMP5, UGT2B28, LRRC20, PTHLH, CIB4, SP5, GPR39, PF4V1, CD300LG, CTNNA2, CCDC38, LCN6, TSNAXIP1, BNIPL, PRKAG3, C8orf48, ZMAT4, GPR62, SGCG, SLC17A8, DLX5, PKP1, RTP1, OBSCN, PNMA2, THNSL2, FBXO40, TRDN, KRT32, ALDH7A1, ANKS1B, ABCA12, NKX6-3, CNTN1, L1CAM, CITED1, MMP20, ODAD2, FAM181B, TMEFF1, ASPG, ADH7, CSTL1, GNRH2, ATP4B, ELAVL4, TSPAN19, IYD, WFDC10B, SLC17A3, CECR2, CALR3, TMEM74, SACK1C, VGF, CXCL5, HEPACAM2, TRPM5, RNF207, AIM2, LTF, GDPD2, NIBAN3, NXPH2, LINGO2, JSRP1, PABPC1L, LIMCH1, GAD1, KCNJ16, HOXD13, GJB1, DNASE2B, CYP2S1, KLHL4, LRAT
Column: peerj-10-13057-s001.docx-0-Unnamed_0
Caption: differentially methylated in recurrent LUSC samples compared with samples without tumor recurrence (Fig. 2; **Table S1**)  List of the 155 genes with differentially expression and methylation levels in recurrent lung squamous cell carcinoma samples  Click here for additional data file

Genes (22): FNDC7, GNRH2, THNSL2, ABCA12, HORMAD2, WFDC10B, LTF, BNIPL, LIMCH1, NPHP3, DGKA, RTP1, FAM181B, CECR2, WFDC5, ADH7, SGCG, ST6GALNAC1, KRT6A, TRIM7, TNFRSF17, IYD
Column: peerj-10-13057-s004.docx-0-Symbol
Caption: genes were identified as prognosis-associated RNAs by univariate Cox regression analysis and methylation profiles (**Table S4**)  RNAs associated with prognosis in lung squamous cell carcinoma by univariate Cox regression analysis and methylation level  Click here for additional data file

Paper: PMC8958968
